Paper: PMC8519919
Gene lists read by software from the paper's tables and supplementary files (Rummagene). Names were converted to human gene symbols, whatever the organism studied; row order is not kept.

Column: 41467_2021_26252_MOESM3_ESM.xlsx-Filt_BFDR_0_02_FC_3-Gene; 41467_2021_26252_MOESM3_ESM.xlsx-Filt_BFDR_0_02_FC_3_P-Experiment
Caption: BirA control sample. Proteins are ordered by spectral counts. The hit ACAB (Supplementary Data **1**)  Supplementary Dataset 1
Genes (49): ACAA1, ACACB, ACAT1, COLGALT1, CRTC3, DARS2, DNAJB5, EMC3, FLII, FN1, FSCN1, GMPPA, GPSM1, HACL2, HAUS1, HAUS2, HAUS3, HAUS4, HAUS5, HAUS7, HAUS8, ITSN2, LMNB2, LRRC49, MAP4K2, MISP, MRPS2, MRPS9, MTHFD2, NES, PCM1, PGM2, POC5, POLRMT, PPM1F, PRIM1, SASS6, SEC16A, SLC25A17, SMARCB1, SP1, SPANXB1, TAF4, TNS1, TRMT112, TUBGCP3, UBXN6, UTP6, ZWILCH
